Gene lists read by software from the paper's tables and supplementary files (Rummagene). Names were converted to human gene symbols, whatever the organism studied; row order is not kept.

Genes (6): ADAMTS15, SLC7A13, SOD2, TP63, EML2, SLC35F4
Column: 41598_2024_Article_69064.nxml-Table_1-Closest_gene

Paper: PMC11310459
